Source: Rummagene, which extracts columns of genes from supplementary tables. Genes are given as human symbols even where the study used another organism, and not in the table's order.

Genes (7): C7, C9, C6, C5, C2, C4A, C3
Column: main.nxml-Table_14-Unnamed_0

Paper: PMC11087970
